Source: Rummagene, which extracts columns of genes from supplementary tables. Genes are given as human symbols even where the study used another organism, and not in the table's order.

Genes (76): MME, NTRK2, TUSC3, TIAM1, ALPL, WNT5A, PALM2AKAP2, GABRB3, SEZ6L, NRG1, NTRK3, WNT2, CDH13, EPO, SFRP1, COL18A1, HCK, ESR1, AGTR1, RET, TBX1, PLXDC2, FLI1, GLI3, MMP2, FGF5, PDE1B, ADAMTS12, RASGRF1, ROR2, TCF4, MYH11, EYA4, ERBB4, CDH11, ERG, DCC, NTSR1, EPHA7, SOX17, SLC5A8, GAS7, BMP6, CCNA1, VIM, TMEFF2, FLT1, FLT4, FRZB, COL1A2, CHGA, THY1, KDR, GDF10, CALCA, NGF, GSTM2, FGF3, GUCY2D, SMO, FLT3, BMP3, ASCL1, HHIP, HS3ST2, WT1, TWIST1, NGFR, ALK, TMEFF1, FGF8, TGFB2, ADCYAP1, RBP1, TFPI2, VCAN
Column: 1471-230X-14-55-S4.xls-Sheet1-Gene
Caption: Of the 219 CpG sites showing differential methylation between tumor-adjacent gastric and tumor tissue, 11**4**  Additional file 4List of 114 CpG sites differentially methylated between subtypes H and L  Click here for file

Genes (142): S100A2, TGFB3, EPHA7, SMO, NOTCH4, ASCL2, FGF5, PGR, TNFSF8, NEFL, HOXA5, VIM, NPR2, CDH13, HCK, THY1, IFNG, POMC, AGTR1, LIF, CPA4, SPARC, DAB2IP, GSTM2, SLC5A8, TCF4, RASGRF1, PTPRO, DCC, SERPINE1, CD34, TAL1, DLC1, NGFR, FGF3, KDR, TWIST1, NOD2, TMEFF2, GABRB3, CCKAR, PI3, ALPL, MME, HOXA9, EPO, MLF1, WNT2, PRSS1, DIO3, NTRK3, ADAMTS12, NEU1, TUSC3, RBP1, SOX1, TFPI2, ERN1, NTRK2, TGFB2, ROR2, NPY, CD2, FGF2, CDH17, GDF10, GALR1, BMP3, FLI1, SEMA3C, FLT3, TMEFF1, EYA4, MOS, FANCA, DES, RET, ADCYAP1, PECAM1, NTSR1, HS3ST2, MFAP4, CCNA1, SEZ6L, ESR1, ALK, SFRP1, MPO, WNT5A, SEPTIN5, PDE1B, OPCML, ALOX12, COL1A2, ZAP70, CSF3R, FGF12, TIAM1, SLIT2, KCNK4, EPHA8, SLC22A3, GUCY2D, COL18A1, LMO1, INS, GABRG3, ERBB4, MMP2, HHIP, FLT1, VCAN, FRZB, MYH11, WT1, PLXDC2, GLI3, ASCL1, CDH11, PPARG, ERG, SOX17, CALCA, CHGA, THBS2, NRG1, RAN, DLK1, MYOD1, NGF, FLT4, BMP6, IL16, ZNF215, IRF5, TBX1, FES, FGF8, PENK, GAS7, CHFR, PALM2AKAP2
Column: 1471-230X-14-55-S2.xls-Sheet1-Gene
Caption: A total of **2**  Additional file 2List of 219 CpG sites differentially methylated between tumor and matched tumor-adjacent gastric tissues  Click here for file

Genes (7): TWIST1, STAT5A, VCAN, DAB2IP, FLT1, DIO3, CCNA1
Column: 1471-230X-14-55-S6.xls-Sheet1-Gene
Caption: located within 7 genes (CCNA1, CSPG2, DAB2IP, DIO3, FLT1, STAT5A and TWIST1) [Additional file **6**]  Additional file 6List of eight CpG sites significantly differentially methylated in tumor-adjacent gastric tissue from HP+ and HP- cases  Click here for file

Paper: PMC3986689
